Paper: PMC9489759
Gene lists read by software from the paper's tables and supplementary files (Rummagene). Names were converted to human gene symbols, whatever the organism studied; row order is not kept.

Column: 41598_2022_20007_MOESM2_ESM.xlsx-S1-Table_S1_492_Immune-related_differentially_expressed_genes
Caption: genes that are differentially expressed, with 309 upregulated and 184 downregulated (Fig. 1A; Table **S1**)  Supplementary Information 2
Genes (425): ABCC4, ACKR1, ADAM10, ADCYAP1R1, ADIPOQ, ADRB2, AEN, AGT, AGTR1, AHNAK, AHR, AHSG, AIM2, AIRE, AMELX, AMH, ANGPT1, ANGPTL1, ANGPTL6, ANGPTL7, ANOS1, APLN, APLNR, APOA1, APOBEC3B, AQP3, AQP9, AR, ARTN, ASCC3, AZU1, BCL2A1, BDNF, BGN, BID, BIRC5, BMP1, BMP3, BMP5, BMP6, BMP8A, BPIFA1, BPIFA2, BST2, BTC, C2, C3, C3AR1, C4A, C4B, C4BPA, C4BPB, C7, CARD11, CARD9, CASP8, CAV1, CCK, CCL14, CCL15, CCL18, CCL20, CCL21, CCL26, CCL3, CCL3L3, CCL4L2, CCL7, CCNA2, CCR1, CCR10, CCR8, CD274, CD300E, CD300LF, CD36, CD46, CD70, CD86, CDK6, CDKN2A, CEACAM8, CEBPD, CETP, CFB, CFTR, CGB5, CHGA, CHIT1, CKLF, CLDN4, CLEC6A, CLEC7A, CMA1, CMTM1, CNTFR, CRP, CSF2, CSF2RA, CSRP1, CST4, CTLA4, CTSB, CTSG, CXCL1, CXCL10, CXCL11, CXCL12, CXCL16, CXCL17, CXCL3, CXCL5, CXCL6, CXCL8, CXCL9, CXCR2, CYBB, CYSLTR1, DCN, DDX21, DEFA5, DEFA6, DEFB4A, DES, DKK1, DLL4, DUSP1, E2F1, EDN1, EDN2, EDN3, EFTUD2, EGR1, ENDOU, ESM1, ESRRB, ESRRG, F2R, F2RL2, FABP4, FABP6, FAM3B, FAM3D, FANCC, FCER1G, FCGR1A, FCGR2A, FCGR3A, FGF10, FGF19, FGF2, FGF3, FGFR4, FGFRL1, FOS, GCG, GDF10, GDF15, GDF7, GHR, GHRL, GIP, GKN1, GLI1, GLP2R, GNRH2, GPER1, GPR17, GZMB, HAMP, HAVCR2, HLA-DOA, HMGB3, HOXA9, HSP90AA1, HSP90AB1, HSPA2, HSPA6, HSPD1, ICAM1, IDO1, IFI30, IFI6, IFIT2, IFIT3, IFITM1, IFITM3, IFNG, IFNL1, IFNL2, IFNL3, IGL, IL11, IL13RA2, IL17B, IL17C, IL17RB, IL23A, IL24, IL27, IL2RA, IL37, INHBA, INHBB, INHBE, INSL6, IRAK1, IRAK2, ISG15, ITGAX, JAG2, JAM3, JUN, KAT2B, KCNH2, KIR2DS4, KLK1, KLRK1, KNG1, KRAS, LBP, LCN1, LCN12, LCN6, LEFTY1, LGALS2, LGR5, LIF, LIFR, LTF, LYN, MAPT, MASP1, MC1R, MDK, MET, MICB, MLN, MLNR, MMP12, MMP7, MMP9, MSR1, NFKBIE, NLRC4, NLRC5, NMB, NOS1, NOX1, NOX4, NPPA, NPPC, NPR1, NPR3, NPY, NR2C1, NR4A1, NR4A3, NR5A2, NR6A1, NRG2, NRG3, NRG4, NTN1, OAS2, OAS3, OBP2A, OBP2B, OGN, OLFM4, OLR1, OSGIN1, OSM, OSMR, OXTR, P2RY14, PAEP, PCSK2, PDGFB, PDGFRB, PENK, PF4V1, PGC, PGF, PGR, PI15, PIK3AP1, PLAU, PLAUR, PLK1, PLSCR1, PLXNA1, PLXNA3, PLXNC1, PLXND1, PMAIP1, PMCH, PMP2, PNOC, PRKCB, PRKCG, PRKDC, PRKX, PROC, PROCR, PSMD3, PTGDR2, PTGER3, PTH1R, PTH2R, PTN, PTX3, R3HDML, RAC3, RAD21, RBP2, RBP4, RBP7, RETN, RGMB, RGS2, RHBDF2, RIPK2, RLN2, RNASE2, RNASE3, RXRG, S100A12, S100A3, S100A5, S100A7, S100A7A, S100A8, S100B, SAA2, SEM1, SEMA4F, SEMA5B, SEMA6D, SEMG1, SEMG2, SERPINB9, SERPINE1, SFTPA2, SIGLEC11, SIGLEC7, SIGLEC9, SKP2, SLAMF8, SLAMF9, SLC11A1, SLC22A17, SLIT2, SPHK1, SPON2, SPP1, SST, SSTR5, STAT1, STC1, STC2, TAC1, TAFA4, TAFA5, TAP1, TAP2, TFRC, TG, TGFBR3, TLR2, TMSB15A, TNFRSF10A, TNFRSF10B, TNFRSF10C, TNFRSF11B, TNFRSF12A, TNFRSF17, TNFRSF25, TNFRSF9, TNFSF11, TNFSF12, TNFSF13B, TNFSF15, TNFSF18, TNFSF4, TNFSF9, TNIP3, TPM2, TPSB2, TRAF2, TRAF5, TRAIP, TREM1, TREM2, TREML2, TRIB2, TRIB3, TRIM24, TRIM50, TRIM71, TRPM2, TSC22D3, TSLP, TUBB3, TXNIP, TYMP, UBD, UCN, UCN2, ULBP1, ULBP2, ULBP3, USP2, UTS2, VAV2, VEGFA, VEGFD, VIP, VIPR2, VLDLR, WDR62, YJEFN3, ZBTB16, ZC3HAV1L, ZFPM2
